Source: Rummagene, which extracts columns of genes from supplementary tables. Genes are given as human symbols even where the study used another organism, and not in the table's order.

Genes (5): IL6 CCL2 IL6R CCL27 CXCL9
Column: v319.xml-Table_2-Unnamed_0

Genes (10): IL15 IL27 IL10 CCL2 CCL27 IL6 IL6R CXCL9 TNFSF10 CXCL5
Column: v319.xml-Table_3-Unnamed_0; v319.xml-Table_4-Unnamed_0

Paper: PMC11023786
